Paper: PMC7071968
Gene lists read by software from the paper's tables and supplementary files (Rummagene). Names were converted to human gene symbols, whatever the organism studied; row order is not kept.

Column: NIHMS1544187-supplement-5.pdf-0-CCNA2
Caption: expression versus those with decreased expression as the result of BPTF KD (Figure 5i, **Supplemental Table 4**)
Genes (27): KPNA2, LDHA, PSMD8, SMARCC1, TRIM28, MYC, TFDP1, NAP1L1, RPLP0, H2AZ1, HNRNPD, CNBP, SRSF7, RPS6, HNRNPA1, HDGF, GOT2, DUT, USP1, SNRPA1, FBL, RPL14, COPS5, ACP1, RPS2, RFC4, PABPC4

Column: NIHMS1544187-supplement-5.pdf-0-CCNA2_1
Caption: expression versus those with decreased expression as the result of BPTF KD (Figure 5i, **Supplemental Table 4**)
Genes (77): SNRPD3, HNRNPA1, SRPK1, KPNA2, PA2G4, FBL, CDK4, SNRPD2, MCM4, SNRPA, CNBP, RPL34, LSM7, PSMD8, HPRT1, YWHAQ, TRIM28, STARD7, BUB3, H2AZ1, CAD, USP1, PGK1, PCNA, ORC2, TYMS, RPS5, HDGF, RPS6, UBA2, RANBP1, RPL18, SRSF1, SRSF7, MYC, HNRNPD, RPL14, NAP1L1, RPLP0, CDC20, PPIA, SRSF2, VDAC3, RPS3, MCM7, PABPC1, RPS2, COPS5, DUT, CDC45, GOT2, LSM2, DEK, MCM2, TFDP1, PRDX4, SMARCC1, MCM5, EXOSC7, POLD2, RRM1, PRPF31, PABPC4, DHX15, PRPS2, MAD2L1, RFC4, RPL6, ACP1, CLNS1A, AP3S1, CDK2, MCM6, LDHA, RUVBL2, EIF4H, COX5A

Column: NIHMS1544187-supplement-5.pdf-1-CYC1
Caption: expression versus those with decreased expression as the result of BPTF KD (Figure 5i, **Supplemental Table 4**)
Genes (18): TXNL4A, EIF2S2, PSMD1, RPS10, NHP2, PCBP1, EIF4E, CCT2, RSL1D1, NCBP2, SLC25A3, EIF3D, GNL3, PSMA6, NDUFAB1, PSMB2, SSB, PPM1G

Column: NIHMS1544187-supplement-5.pdf-1-CYC1_1
Caption: expression versus those with decreased expression as the result of BPTF KD (Figure 5i, **Supplemental Table 4**)
Genes (75): SSBP1, PSMC4, CUL1, TUFM, EIF4E, YWHAE, EPRS1, SRSF3, EIF4A1, EEF1B2, HNRNPR, PHB2, PCBP1, RPS10, PSMD1, PSMD14, PSMB3, NDUFAB1, HDAC2, SF3B3, EIF2S2, SERBP1, NPM1, RAD23B, RNPS1, PSMC6, TXNL4A, UBE2L3, GSPT1, VDAC1, POLE3, SNRPG, TOMM70, PSMA2, KPNB1, GNL3, RAN, SF3A1, CCT2, G3BP1, ERH, SET, PTGES3, HNRNPA3, EIF1AX, GLO1, VBP1, ABCE1, NHP2, SNRPD1, PSMA4, NOP56, EIF3B, SNRPA1, SSB, TARDBP, PWP1, SYNCRIP, NCBP1, EIF3D, FAM120A, PSMB2, RACK1, CBX3, PSMA6, RSL1D1, PPM1G, NCBP2, UBE2E1, HNRNPA2B1, XRCC6, SLC25A3, HNRNPU, TRA2B, XPOT

Column: NIHMS1544187-supplement-5.pdf-2-NME1
Caption: expression versus those with decreased expression as the result of BPTF KD (Figure 5i, **Supplemental Table 4**)
Genes (13): CCT4, IMPDH2, U2AF1, ETF1, ODC1, EIF3J, PRDX3, HSPD1, HSP90AB1, EIF4G2, TCP1, DDX18, CANX

Column: NIHMS1544187-supplement-5.pdf-2-NME1_1
Caption: expression versus those with decreased expression as the result of BPTF KD (Figure 5i, **Supplemental Table 4**)
Genes (37): CCT4, C1QBP, IMPDH2, CCT5, AIMP2, PSMD3, EIF4G2, MRPS18B, RRP9, PSMD7, NOP16, CSTF2, HDDC2, PRDX3, HSP90AB1, HSPD1, SNRPB2, IARS1, TCP1, ODC1, KARS1, MRPL9, SRM, HSPE1, CANX, EIF3J, DDX21, MRPL23, CCT3, APEX1, NOLC1, EIF2S1, DDX18, CCT7, PHB1, ETF1, U2AF1

Column: NIHMS1544187-supplement-5.pdf-3-Unnamed_0
Caption: expression versus those with decreased expression as the result of BPTF KD (Figure 5i, **Supplemental Table 4**)
Genes (18): PLEKHG2, PLEC, ABL2, MYC, SSH3, SORL1, PFKM, BMAL2, CFLAR, KCNQ5, ANGEL1, FAM168A, AHNAK, DUSP22, SMTN, MICAL1, STMN3, RHBDF1

Column: NIHMS1544187-supplement-5.pdf-3-SLITRK6
Caption: expression versus those with decreased expression as the result of BPTF KD (Figure 5i, **Supplemental Table 4**)
Genes (63): PLAU, ZNF667, SESTD1, FGD6, CGN, MTMR11, TAF4B, NLRP1, KCNQ5, TUBA1A, EXOSC5, WSB1, BCS1L, SLC29A2, RHBDF1, TINF2, ALS2CL, YPEL3, SORL1, CCNG2, VAMP1, NTF4, MYC, SLC12A8, PLEC, ADAMTS15, ATP2B4, MICAL1, CDK2, AGPAT5, FCHSD1, BMAL1, PFKM, PLEKHG2, TGM2, BMAL2, FAM168A, AHNAK, PDLIM7, DHRS1, SMTN, EMP1, CDCA8, HK2, FGF11, ERCC1, ANGEL1, ABCC3, COL5A1, COL8A2, TNFAIP2, CCDC78, FAM193B, DAB2, DUSP22, MAP3K6, MCOLN2, NRP1, CFLAR, GPD1L, SSH3, STMN3, EPS8L1

Column: NIHMS1544187-supplement-5.pdf-4-MIR21
Caption: expression versus those with decreased expression as the result of BPTF KD (Figure 5i, **Supplemental Table 4**)
Genes (24): ADISSP, PCOLCE2, MRTO4, MKNK1, SLC19A1, GNL3, NGFR, NFKB2, DDX10, DDX18, ANAPC1, RNF213, WDR74, GEMIN5, DCAF4, IPO4, BEND3, PMM2, DHODH, H2AC6, SFXN4, ERBB3, FARSB, TRMT1

Column: NIHMS1544187-supplement-5.pdf-5-TTLL12
Caption: expression versus those with decreased expression as the result of BPTF KD (Figure 5i, **Supplemental Table 4**)
Genes (8): HSPD1, DUSP2, OSBP2, SCFD2, CCDC86, SUPV3L1, PLD6, LSG1

Column: NIHMS1544187-supplement-5.pdf-5-TTLL12_1
Caption: expression versus those with decreased expression as the result of BPTF KD (Figure 5i, **Supplemental Table 4**)
Genes (27): SRM, GPATCH4, SUPV3L1, TFB2M, METTL1, RPP40, DUSP2, OSBP2, PLD6, NUFIP1, UTP20, SCFD2, ACSS2, PTRH2, DUOX1, LSG1, RRP9, KICS2, CCDC137, CCDC86, GPRC5A, DDX28, HSPD1, PES1, UTP14A, PHB1, AIMP2
